Paper: PMC5341092
Gene lists read by software from the paper's tables and supplementary files (Rummagene). Names were converted to human gene symbols, whatever the organism studied; row order is not kept.

Column: srep43534-s2.xls-Sheet_1-Proteins_used_for_analyses
Caption: Supplementary Table S1
Genes (964): ABI1 ABL1 ACADM ACADVL ACBD3 ACKR2 ACOX1 ACP1 ACSL4 ACSS1 ACTL6A ACTN4 ADAM12 ADAM17 ADAR ADD1 ADD2 ADD3 ADH5 ADNP ADSL AGO2 AIFM1 AKAP1 AKAP4 AKAP9 AKR1B1 AKT2 ALAS1 ALDH5A1 ALOX12 ALOX5 ALX1 AMPD1 AMPD2 ANAPC2 ANGPT1 ANK3 ANXA6 AP1G1 AP2A2 AP3B2 APBA1 APC APCS APEX1 APH1A APLNR APOM APP APPL1 AR ARFGEF2 ARHGAP33 ARHGEF11 ARHGEF12 ARID1A ARID4B ARL6IP5 ARNT ARSA ASAH1 ATF1 ATF2 ATF5 ATG3 ATG5 ATG7 ATP1A1 ATP2A3 ATP2B1 ATP2B2 ATP2B4 ATP5F1B ATP5IF1 ATP7B ATRIP AVEN AXIN1 AXIN2 B3GAT1 BAG3 BAG4 BAG6 BARD1 BAX BAZ1A BAZ1B BBS2 BBX BCAR1 BCL2L2 BCLAF1 BDNF BECN1 BIN1 BIRC2 BIRC5 BLNK BMPR1A BNIP3 BNIP3L BOLL BRAF BRCA1 BRD1 BRDT BRSK1 BTRC BUB3 BYSL C1GALT1 C1QBP CADM1 CAMK2A CAMK2B CAMKK2 CANX CAPN3 CARD11 CARM1 CASK CASP3 CBFA2T2 CBL CBX5 CC2D1A CCDC86 CCL17 CCM2 CCN4 CCNA2 CCNB1 CCND1 CCNE2 CCNG1 CD101 CD19 CD226 CD2AP CD47 CD63 CD81 CD8B CD9 CDC20 CDC26 CDC45 CDC7 CDCA8 CDH2 CDH6 CDK1 CDK16 CDK6 CDKL5 CDKN2B CDON CEBPG CECR2 CENPE CEP290 CERT1 CFLAR CGN CHUK CIAPIN1 CITED2 CKAP5 CLCN2 CLCN7 CLDN1 CLDN11 CLGN CLIC1 CLNK CLOCK CNOT3 COL1A2 COL6A2 COPS5 CREB1 CREB3L1 CREBBP CREM CRTC2 CRY1 CSE1L CSNK1A1 CSPG4 CTBP1 CTCF CTH CTNNB1 CTSA CTSC CTSS CTSW CUL1 CUL4B CUL7 CYP2E1 DACH2 DARS2 DAXX DBT DCHS1 DCLK1 DCPS DDB2 DDOST DDR1 DDX17 DDX20 DDX4 DDX5 DECR1 DEK DERL1 DFFA DGKZ DHX58 DHX9 DIABLO DIAPH2 DKC1 DKK3 DLD DLG2 DMC1 DMRT1 DNAI1 DNAJC28 DNM1L DNMT1 DNMT3A DNTT DOK1 DPYSL5 DSC1 DSG2 DSTN DTL DTNBP1 DUSP10 DVL1 DYNC1H1 DYRK1A DYSF EBAG9 ECE1 EDN1 EDNRA EFEMP2 EFNB2 EGFR EHMT2 EIF2AK3 EIF4G2 ELAVL1 ELOA EMD EN1 ENAH ENTPD5 EP300 EP400 EPB41L2 EPB41L3 EPB42 EPCAM EPHB3 EPHX2 EPRS1 EPS15 ERAP1 ERC1 ERCC1 ERI1 ERN1 ERP44 ETHE1 ETV4 EZH2 F11R F8 FABP5 FAH FAIM2 FANCG FASTK FBXO5 FEN1 FERMT1 FH FHIT FKBP5 FKBP8 FLII FLNA FLOT2 FOXA3 FOXM1 FOXO3 FOXP1 FOXP2 FUS FXN FXR2 G3BP1 G3BP2 GABPA GABPB1 GABRA3 GAD2 GALNT3 GALT GAPDHS GART GATA2 GATA3 GATA4 GATAD2A GATM GBA1 GBE1 GC GCA GCDH GCLC GCLM GDI1 GDNF GET3 GFI1 GGCX GIPR GIT1 GJA5 GJB1 GJB2 GLE1 GLI2 GLUL GM2A GMNN GNB3 GNPTG GPR143 GPRC5B GRAP2 GRHL1 GRK2 GRK6 GSDME GSTZ1 GTF2B GUCY1A1 GUCY1B1 H1-0 H2AX HADH HADHA HAT1 HCN1 HDAC3 HDAC6 HDAC8 HDGF HELLS HEMK2 HERPUD1 HESX1 HEXIM1 HGS HHIP HIF1A HINT1 HIP1R HIPK2 HIRA HMGA2 HMGB1 HMGB2 HMGCR HMOX2 HNF4A HNRNPD HOXA10 HOXA5 HOXA9 HPRT1 HSP90B1 HSPA4L HSPA5 HTR2A HTR4 HTT HUNK HUS1 HYAL1 ID2 ID3 IDH1 IFT57 IGFBP1 IKBKB IL12B IL13RA1 IL17RB IL18 IL18R1 IL22RA2 IL5RA ILF3 INCENP INHA IQGAP1 IRAG1 IRAK1 IRF1 IRF2 ITGA3 ITGA6 ITGA7 ITGAV ITGAX ITGB1 ITPR1 ITSN2 JAG1 JAG2 JAK2 JMJD6 JPH3 KAT7 KCNA5 KCNIP4 KCNJ15 KCNJ5 KCNJ6 KCNK1 KCNQ1 KDM1A KHDRBS2 KHSRP KIF11 KIF18A KIF1A KIFAP3 KLB KLC2 KLF4 KLF6 KPNA1 KPNA6 KRIT1 KSR1 KTN1 LAMB2 LAMC2 LAMP1 LAMP2 LDB2 LGALS1 LIG3 LIG4 LIPE LITAF LLGL1 LMNB1 LPIN2 LRP4 LRPPRC LTA LTA4H LXN MACROH2A1 MAF MAG MAGI2 MALT1 MAML1 MAOB MAP2K1 MAP2K5 MAP2K7 MAP3K1 MAP3K10 MAP3K8 MAPK1 MAPK13 MAPK3 MAPK4 MAPK6 MAPK7 MAPK8IP3 MAPKAP1 MAPT MAVS MAX MBD1 MBD2 MBD3L1 MBD4 MCHR1 MCOLN1 MDM2 MDM4 MECOM MED12 METAP2 MFAP2 MGAM MIA3 MKS1 MMP11 MMUT MNAT1 MSH2 MSH6 MSN MSTN MTA1 MTA2 MTF1 MVP MYBL1 MYBL2 MYO10 MYO18A MYO1G MYO5A MYO7A MYOCD NAE1 NASP NBN NCK1 NCOA3 NCOA6 NCOR1 NDRG1 NDRG2 NDRG4 NDUFS4 NECTIN2 NECTIN3 NEK7 NF2 NFASC NFATC2 NFE2 NFE2L2 NFKB1 NFKB2 NFKBIA NFKBIB NFKBIE NFYA NHEJ1 NHERF1 NHLH1 NMUR1 NOVA1 NOX1 NPC1 NPHS1 NQO2 NR3C1 NR3C2 NR5A2 NRBP1 NRP1 NSF NTHL1 NTRK2 NUMA1 NXN OAT OBSCN OCRL OGG1 OPRK1 ORC1 ORC3 OS9 OTUD7B OXCT1 P2RX6 P3H1 PAFAH1B1 PAIP2 PAK1 PAK5 PALB2 PARG PARK7 PARP4 PAWR PAX3 PAX4 PAX6 PAXIP1 PBK PBX2 PC PCCA PCDH17 PCSK1 PCYT2 PDCD10 PDE3B PDE4D PDGFB PDGFC PDGFRB PDHA1 PDIA3 PDK4 PDLIM3 PDLIM5 PDPK1 PDS5A PDZK1 PEX13 PEX2 PEX3 PEX5 PFKFB3 PFN1 PFN2 PHB1 PIAS1 PICALM PIDD1 PIK3CA PIK3R1 PIM2 PITPNM2 PITRM1 PITX1 PKHD1 PKN1 PLA2G15 PLCE1 PLCG2 PLD2 PLIN2 PLK1 PML PNKD PNN PNPT1 POLB POLR2A PON1 POSTN POU2AF1 POU2F1 POU2F2 PPIB PPM1A PPM1G PPP1R13B PPP1R15A PPP1R8 PPP2CA PPT1 PRAF2 PRDX1 PRDX2 PREX1 PRICKLE1 PRKAA1 PRKAB1 PRKACB PRKAR1A PRKCD PRKCE PRKCG PRKCZ PRKD1 PRKDC PRMT1 PRNP PROS1 PRPF19 PRPF31 PSAT1 PSEN1 PSEN2 PSMB8 PSMB9 PTCH1 PTGES PTGES3 PTK2 PTK2B PTPN1 PTPN11 PTPN13 PTPN2 PTPN22 PTPN7 PTPRB PTPRE PTPRM PTPRR PTRH2 PXN PYGO2 RAB27B RAD17 RAD50 RAD51 RAD51B RAD54L RAD9A RALGPS2 RARB RASGRF2 RAVER1 RB1 RBBP7 RBL1 RBL2 RBM15 RCOR1 RDX RECQL RECQL4 RELA REN RFFL RFX3 RFX5 RHAG RHOT1 RIC8A RIF1 RING1 RIPK1 RIPK2 RIPK3 RNASEL RNF20 RNF216 ROCK2 RORA RPA1 RPGRIP1 RPS6KA3 RPS6KA5 RPS6KB1 RPS6KB2 RRN3 RSF1 RSPH1 RTN4 RUNX1 RUNX3 RXRG S100A1 S100A10 SBDS SCARB2 SCP2 SCRIB SDC1 SDC4 SDCCAG8 SDHA SDHB SENP1 SENP2 SERPINB5 SERPINI1 SETD1A SETD2 SGCA SGMS1 SH2D4A SH3GLB1 SHC1 SHMT1 SIGLEC1 SIGMAR1 SIK3 SIX1 SLC27A4 SLC3A2 SLC4A4 SLC8A1 SMARCA4 SMARCA5 SMARCC1 SMARCC2 SMARCE1 SMC1B SMS SNAI1 SNAP23 SNX1 SNX2 SOCS5 SOD1 SORBS1 SORBS2 SORT1 SOX6 SOX7 SP1 SP2 SP3 SPARC SPAST SPEN SPRY4 SPTAN1 SPTBN1 SPTBN2 SPTLC1 SQSTM1 SRC SRF SRSF7 SS18 SSB SSRP1 STAM STAM2 STAMBP STARD13 STAT1 STAT3 STAT6 STIM1 STIM2 STMN1 STX16 SUFU SUN1 SUN2 SUPV3L1 SWAP70 SYCP3 SYK SYNE2 SYNJ1 SYVN1 TAF4 TAF7 TAL1 TANK TAP1 TARDBP TBC1D4 TBX2 TCF3 TCF7L2 TDG TDRD1 TELO2 TERF2 TERF2IP TFAM TFE3 THAP11 THOC1 TIMELESS TJP1 TJP2 TKT TLE3 TLN1 TLR5 TMED10 TMEM67 TMPO TNC TNIP2 TNNI3 TNP1 TOMM34 TOP1 TOP2B TOP3A TOPBP1 TP53 TP53BP2 TPH1 TPP2 TPT1 TRADD TRAF2 TRAF3IP2 TRAFD1 TRAIP TRDMT1 TRIM28 TRIM33 TRIOBP TRIP12 TRPC1 TRPV2 TSC1 TSG101 TST TUBG1 TUBG2 TWF1 UBR1 UCHL1 UGCG UIMC1 UNG UPF1 UQCRB USF1 USH1C USP10 USP11 USP2 USP7 UTRN VAMP7 VAPB VASP VCL VDAC1 VEZT VIM VPS13A VSIG4 VTI1A WAS WASF1 WASL WDR47 WEE1 WFIKKN2 WHRN WNT2 WNT4 XPC XPNPEP1 XRCC1 XRCC4 YARS1 YBX1 YY1 ZBTB16 ZBTB20 ZEB1 ZFPM2 ZIC1 ZMPSTE24 ZNF148 ZNF24 ZNF318 ZNF346 ZNF830 ZPBP

Column: srep43534-s2.xls-Sheet_2-102_proteins_excluded_from_analyses
Caption: Supplementary Table S1
Genes (102): ACHE ACR AHR AKT1 APRT ATM ATXN2 B4GALT1 BAD BBS4 BRCA2 CCNB2 CD46 CDKN2C CELF1 CHRNA7 CLIC4 COL17A1 CYP11A1 DAZAP1 DDO DERL2 DIDO1 DLG1 E2F1 ELK1 ETV5 EWSR1 EYA4 FANCL FKBP4 FMR1 GRM1 GSTK1 GTF2I HDAC2 HIP1 HNF1A HSD17B4 HSF1 HSF2 HTR2B IDO1 IGF2R ING2 INHBA KHDRBS1 KHDRBS3 KLF3 LAMC1 LIMK2 LMNA LRP2 MAP1B MAP3K2 MCPH1 MECP2 MKKS MLH1 NCOA1 NFATC3 NFIA NKX3-1 NRIP1 PARP1 PAX2 PDCD4 PDGFA PDS5B PHYH PPP5C PRDX4 PRKACA PSAP RAD18 RAD23B RARG RBP1 REC8 RXRB SAFB SIRT1 SKP2 SLC4A2 SLIRP SMAD7 SMARCA2 SNAI2 SOX9 STK36 THBS1 TP53BP1 TSHR UBR2 USP1 VIP WWOX WWTR1 XPA XRCC5 XRCC6 ZC3HC1
